Paper: PMC10030611
Gene lists read by software from the paper's tables and supplementary files (Rummagene). Names were converted to human gene symbols, whatever the organism studied; row order is not kept.

Column: Table_4.xlsx-Supplementary_table_S4_PB-Peripheral_blood; Table_4.xlsx-IVB-Intervillous_blood
Caption: Click here for additional data file
Genes (133): ADM, LIF, LEP, TNF, LPL, TNFSF10, AMBP, LIFR, ADA, SERPINA12, DCN, CCL23, CCL28, CCL8, TNFRSF10B, IL36R, CA5A, GDNF, ANGPT1, CD84, IL4R, IL10, STAMBP, CD244, CEACAM8, NTF3, BOC, CSF1, CCL7, CXCL1, SIRT2, VEGFD, IKBKG, SELPLG, SULT1A1, AGRP, VSIG2, IL10RB, IL1RN, TNFRSF10A, TNFRSF11A, SPON2, IL20RA, CD40, VEGFA, CXCL6, CXCL9, CXCL11, IL12B, S100A12, IL6, TSLP, FGF19, CCL2, IFNG, SOD2, CD6, DNER, CD5, THBS2, IL2RB, OSM, TGFA, TNFRSF9, CST5, CD8A, ITGB1BP2, IL16, PRSS27, ADAMTS13, MARCO, KITLG, AXIN1, PTX3, CXCL10, CCL3, STK4, PDCD1LG2, CTSL, ARTN, PGF, CCL25, TNFRSF11B, IL17C, CDCP1, IL27, SORT1, CX3CL1, PRELP, PARP1, TNFRSF13B, TNFSF11, CCL13, TNFSF12, IL7, MMP10, CCL19, HAO1, IL10RA, IDUA, CCL11, CXCL5, CTRC, TEK, IL18, PRSS8, TF, REN, CCL4, HAVCR1, FABP2, XCL1, TGM2, ACE2, CD40LG, HMOX1, GLO1, CCL17, MMP7, CXCL8, MERTK, TNFSF14, HGF, CD4, LTA, MMP12, SLAMF1, CD274, SRC, PAPPA, THPO, CCL20, DECR1

Column: Table_3.xlsx-Supplementary_table_S3-Assay
Caption: Click here for additional data file
Genes (144): CXCL8, CTSL, HMOX1, IFNG, PAPPA, STAMBP, CCL17, CCL7, HGF, IL4R, TF, MMP10, LEP, IL13, SOD2, ADM, IL20RA, SERPINA12, TNFSF10, PDCD1LG2, TNFRSF9, CD274, LIF, IL33, SRC, VSIG2, IL10RA, IL10RB, ANGPT1, STK4, AMBP, CA5A, CSF1, CXCL6, CD244, IL27, IL2RB, CX3CL1, CXCL11, CD6, IL5, TGFA, CCL11, PRELP, LTA, CXCL5, IL10, GDNF, SORT1, CCL13, MMP12, LIFR, TNFRSF11A, HAO1, IL12B, PARP1, OSM, IL36R, IL17A, IKBKG, TNFRSF10B, NTF3, NGF, CCL20, CD84, PRSS8, SELPLG, CCL4, DECR1, IL17D, CXCL10, GLO1, PGF, CEACAM8, CCL23, IL17C, HAVCR1, DCN, CCL3, IL2, CD8A, TSLP, PTX3, CST5, ACE2, AXIN1, TNFSF11, TNFRSF10A, IDUA, IL7, MMP7, VEGFD, FGF19, VEGFA, FABP2, SLAMF1, TEK, CCL2, CXCL1, TNFRSF11B, CD4, ADA, SLAMF7, MARCO, CCL25, DNER, TNFSF14, THBS2, TGM2, THPO, TNFRSF13B, IL4, REN, PRSS27, CTRC, TNF, CDCP1, NPPB, BOC, IL6, SULT1A1, SIRT2, S100A12, SPON2, NRTN, KITLG, ARTN, CD40LG, LPL, ITGB1BP2, CXCL9, MERTK, ADAMTS13, AGRP, IL1RN, IL16, XCL1, IL18, CCL8, CD40, TNFSF12, CCL28, CCL19, CD5
